Paper: PMC9426667 (part 1 of 3)
Source: Rummagene, which extracts columns of genes from supplementary tables. Genes are given as human symbols even where the study used another organism, and not in the table's order.

Column: jjac033_suppl_supplementary_table_s6.xlsx-discovery_ratios-Supplementary_Table_6_Immunity-focused_differential_ratio_analysis
Caption: pattern recognition pathways and specifically highlight the TLR4-MYD88-RELA[p65]-NfkB axis. Within the 304 implicated genes [**Supplementary Table 6**]  Click here for additional data file
Genes (387): AAMP, ABL1, ACLY, ACTR10, ACTR1A, ACTR1B, ADGRG3, AHCYL1, AIP, AKT3, ANAPC1, ANAPC13, ANAPC2, ANAPC5, ANAPC7, ARIH1, ARIH2, ARMC8, ARPC1A, ARPC1B, ARPC2, ASB13, ASB6, ASB8, ATF1, ATOX1, ATP6AP2, ATP6V0A2, ATP6V0E1, ATP6V1H, BAIAP2, BCL2L11, BCL6, BIN2, BTLA, BTN3A1, BTN3A3, BTRC, CALM1, CALR, CAND1, CARD11, CASP10, CASP2, CBL, CCT2, CCT8, CD200R1, CD247, CD28, CD300A, CD300C, CD40, CD47, CD74, CD96, CDC23, CDC50A, CDK13, CDKN1B, CFL1, CLEC4C, CLEC7A, CNPY3, COTL1, CPNE3, CREB1, CRKL, CTSO, CYSTM1, DCAF1, DCTN1, DCTN2, DCTN3, DDOST, DDX41, DERA, DET1, DHX58, DIAPH1, DPP7, DSN1, DTX3L, DUSP6, DUSP7, DYNC1LI1, DYNLL2, EEA1, EIF4A3, ELK1, ELMO2, ERAP1, ERP44, EVL, FAF2, FBXL16, FBXL3, FBXL5, FBXO21, FBXO22, FBXO31, FBXO32, FBXW11, FBXW8, FGB, FGL2, FUCA2, FYN, GAN, GRB10, GRB2, HAVCR2, HCST, HERC1, HGSNAT, HK3, HLA-DOA, HLA-DPB1, HLA-DRA, HLA-E, HNRNPA2B1, HNRNPDL, HSP90AB1, HSPA8, HSPA9, HVCN1, ICAM3, IDH1, IFNAR2, IKBKE, IL10RA, IL12RB1, IL1R2, IL21R, IL27RA, IL2RB, IL7R, ILF2, INPP5D, IQGAP2, IRF8, IST1, ITCH, ITK, JAK1, KCTD6, KCTD7, KEAP1, KIF3B, KIF5C, KLC2, KLC4, KLHL11, KLHL20, KLHL21, LCP1, LCP2, LILRA1, LILRA4, LILRA5, LPCAT1, LRRC41, LTN1, LY86, MAGT1, MALT1, MAP2K1, MAP3K1, MAP3K14, MAP3K7, MAPK14, MAPK7, MAPKAPK2, MAPKAPK3, MCEMP1, MEX3C, MLEC, MRE11, MTOR, MYO9B, NCAM1, NCK1, NCKAP1L, NCKIPSD, NCR3, NCR3LG1, NCSTN, NFATC1, NFKB1, NFKBIA, NFKBIE, NIT2, NLRC3, NUP133, NUP153, NUP155, NUP160, NUP188, NUP205, NUP214, NUP35, NUP50, NUP54, NUP58, NUP85, NUP93, NUP98, OSM, PAG1, PAK1, PAK2, PANX1, PDAP1, PDCD4, PDE12, PDIA3, PDPK1, PDZD11, PIAS1, PIK3CA, PIK3CD, PIK3R1, PIK3R2, PIK3R4, PIN1, PLAC8, POLR1C, POLR2F, POLR3A, POLR3B, POLR3C, POLR3E, POLR3H, POLR3K, POM121, PPIA, PPP2R1A, PPP2R1B, PPP2R5D, PPP2R5E, PRCP, PRKCB, PRKCE, PSMB8, PSMC4, PSMD11, PSMD3, PSMD6, PSME3, PTGES2, PTPN23, PTPN6, PTPN9, PTPRC, PVR, PYCARD, PYGL, RAB10, RAB4B, RAB5C, RAC1, RANBP2, RAP1GAP2, RAP2C, RASGRP1, RELA, RELB, RHOF, RIPK1, RIPK2, RNF111, RNF115, RNF125, RNF126, RNF135, RNF25, RNF34, RNF4, RNF41, RNF6, RORC, RPS6KA5, S100A12, S1PR1, SAMHD1, SARM1, SEC13, SEC22B, SEC23A, SEC24A, SEC24B, SEC24C, SEC31A, SEC61A1, SEC61B, SERPINB6, SH2B3, SH2D1B, SH3RF1, SIGIRR, SIGLEC10, SIGLEC11, SIGLEC7, SIPA1, SLAMF6, SLC15A4, SLC2A3, SLC44A2, SMAD3, SMURF1, SNAP29, SQSTM1, STAT3, STAT4, STK10, STK11IP, STUB1, SURF4, SYK, TAB1, TAB2, TAB3, TCP1, THOP1, TLR5, TMBIM1, TMEM179B, TMT1A, TNFAIP3, TNFRSF14, TNFRSF25, TNFSF12, TNIP2, TPR, TRAF3, TRAF6, TRAPPC1, TRIM11, TRIM14, TRIM26, TRIM39, TRIM4, TRIM41, TRIM5, TRIM62, TRIM8, TSPAN14, TUBA1C, TUBB, TXK, TXLNA, UBA1, UBA5, UBA6, UBA7, UBE2A, UBE2E1, UBE2E2, UBE2G1, UBE2G2, UBE2J2, UBE2K, UBE2L3, UBE2N, UBE2Q1, UBE2Q2, UBE2V2, UBE2Z, UBE3B, UBE3C, UNC93B1, USP18, VAMP2, VAT1, VAV2, VCP, VPS35L, VRK3, WASL, WIPF1, WIPF2, WSB1, WWP1, XRCC5, XRCC6, YWHAB, ZNRF2

Column: jjac033_suppl_supplementary_table_s6.xlsx-discovery_ratios-Unnamed_2
Caption: pattern recognition pathways and specifically highlight the TLR4-MYD88-RELA[p65]-NfkB axis. Within the 304 implicated genes [**Supplementary Table 6**]  Click here for additional data file
Genes (266): AAMP, ABL1, ACLY, ACTB, ACTG1, ACTR1B, ACTR2, ADAM17, ADGRG3, AGA, AKT1, AKT2, ANXA2, AP1B1, AP1G1, AP1M1, AP2A2, AP2B1, APEH, AREL1, ARPC4, ASB1, ATF1, ATP6V1B2, ATP6V1E1, B4GALT1, BAIAP2, BCL2, BCL6, BLK, BLMH, BTK, CALM1, CANT1, CANX, CAP1, CAPZB, CASP4, CASP9, CCR5, CD28, CD300C, CD3E, CD4, CD40LG, CD47, CD68, CDC23, CDC42, CFL1, CHUK, CIITA, CLEC4C, COPB1, CPNE3, CRCP, CREB1, CRKL, CSK, CSNK2B, CST3, CSTB, CTNNB1, CTSC, CTSL, CTSO, CTSZ, CUL7, CYFIP2, CYSTM1, DCTN4, DDOST, DDX3X, DHX9, DIAPH1, DNASE1L1, DNM2, DUSP6, DUSP7, DYNC1I2, DYNC1LI1, EEF2, EIF4A1, EIF4A3, EIF4E, EIF4E3, EIF4G1, EIF4G2, EP300, EVL, FCGR1A, FLT3LG, FSCN1, FUCA1, GAN, GATA3, GLB1, GRB2, GSTP1, GUSB, HK3, HLA-DOA, HMOX1, HMOX2, HNRNPF, HSPA1B, HSPA9, ICAM2, IKBKB, IL10RA, IL12RB2, IL13RA1, IL27RA, IL2RB, IL2RG, IL4R, IL7R, IMPDH2, IP6K2, IRAK2, IRF2, IRF8, IST1, ITGA4, ITGAL, ITGAM, ITPR1, JAK1, KCNAB2, KCTD6, KIF5C, KLC1, KLRB1, KPNA3, KPNA4, LAIR1, LCP1, LILRA4, LRRFIP1, LTBR, MAP2K1, MAP3K3, MAPK14, MAPK7, MAPK9, MAPKAP1, MAPKAPK3, MCEMP1, MEX3C, MICA, MSN, MYC, NCF4, NCK1, NCR3, NCR3LG1, NEU1, NF2, NFATC1, NFKB1, NFKB2, NFKBIB, NHLRC3, NUP205, OSM, P2RX7, P4HB, PAFAH1B2, PAK1, PAK2, PDIA3, PDPK1, PFKL, PGAM1, PLAC8, PLCG1, POLR2E, POLR3D, POLR3H, POM121C, POU2F1, PPM1B, PPP2CA, PPP2CB, PPP3CA, PRKACA, PRKCB, PRKCE, PRKCSH, PSEN1, PSMA1, PSMA5, PSMB2, PSMB4, PSMB5, PSMC1, PSMC3, PSMC5, PSMD1, PSMD11, PSMD12, PSMD13, PSMD2, PSMD3, PSMD4, PSMD7, PSMD8, PSME3, PTPN1, PTPN11, PTPN9, PVR, PYGL, RAB5B, RAE1, RAP1A, RAP1B, RAP2B, RASGRP2, REL, RHOA, RIPK1, RNF111, RNF135, RNF25, RNF4, RORC, RPS6KA1, S100A12, S100A8, S1PR1, SEC22B, SEH1L, SH2B1, SH2B3, SHC1, SLC2A3, SMAD3, SOD1, SP100, SPTAN1, SQSTM1, STAT4, STAT5A, STBD1, STIM1, STK10, STUB1, SUGT1, SYK, TAP2, TGFB1, THOP1, TLR5, TMC6, TNF, TP53, TRIM26, TRIM41, TSPAN14, UBE2E1, VAV2, VPS35L, XRCC6, YWHAB, ZBTB16

Column: jjac033_suppl_supplementary_table_s6.xlsx-discovery_mediators-Unnamed_1
Caption: pattern recognition pathways and specifically highlight the TLR4-MYD88-RELA[p65]-NfkB axis. Within the 304 implicated genes [**Supplementary Table 6**]  Click here for additional data file
Genes (304): ABL1, ADAM10, ADAM8, AGO1, AKT1, ANAPC1, ANAPC10, ANAPC11, ANAPC2, ANAPC4, ANAPC5, ANAPC7, ANGPT1, ANO6, AP1M1, APOB, APP, AR, ARRB2, ATF2, ATP11A, ATP6V0C, ATP6V1D, ATP8A1, ATP8B4, BCR, BLK, BLNK, BTK, BTRC, C3AR1, CAPZA1, CAPZA2, CD177, CD19, CD33, CD36, CD3G, CD40LG, CD44, CD47, CD53, CD59, CD79A, CD79B, CD93, CDC16, CDC20, CDC23, CDC25B, CDC26, CDC27, CDC42, CDC50A, CDC5L, CDH2, CEACAM1, CEACAM8, CEBPB, CHRNB4, CKAP4, CLEC12A, CLEC4D, CLEC5A, CMTM6, COPB1, CREB1, CREBBP, CTNNA1, CTNNB1, CUL1, CUL2, CUL3, CYBA, CYBB, DAPP1, DNAJC5, DUSP4, DUSP6, DUSP7, DYNLL1, EIF4A1, EIF4E, EIF4G1, ELOB, ELOC, EP300, EPO, EPOR, ESR1, FBXL7, FCAR, FCER1G, FCGR1A, FGR, FOS, FPR2, FYN, FZR1, G6PD, GAA, GATA3, GLB1, GNA11, GNA14, GNA15, GNAI1, GNAI3, GNAQ, GNB1, GNB5, GNG2, GNGT1, GPR84, GRB2, H2AX, H2BC1, H2BC11, H2BC12, H2BC12L, H2BC13, H2BC14, H2BC15, H2BC17, H2BC21, H2BC3, H2BC5, H2BC9, HGSNAT, HLA-A, HLA-B, HLA-C, HLA-DPA1, HLA-DPB1, HLA-DQA1, HLA-DQA2, HLA-DQB1, HLA-DQB2, HLA-DRA, HLA-DRB1, HLA-DRB5, HLA-E, HLA-F, HLA-G, HMGB1, HMOX2, HSP90AA1, ICAM1, IL13, IL2, IL2RA, IL2RB, IL2RG, IL4, IL4R, IL6, IL6ST, INPP5D, IRF1, IRF2, IRF3, IRF4, IRF5, IRF6, IRF7, ITGAL, ITGAM, ITGAV, ITGAX, ITGB2, JAK1, JAK2, JAK3, JUN, KAT2B, KCNAB2, KDR, LAIR1, LAMTOR1, LAMTOR2, LAMTOR3, LCK, LYN, MAP2K1, MAP2K6, MAP3K1, MAP3K7, MAPK1, MAPK14, MAPK3, MAPK8, MAPK9, MAPKAPK5, MAX, MCEMP1, MEF2A, MEF2C, MEF2D, MLEC, MYD88, MYOD1, NCAM1, NCK1, NCK2, NCOR2, NCR1, NCR3, NEDD4, NEDD8, NFATC1, NFATC2, NFKB1, NFKB2, NFKBIA, NR3C1, NRAS, OASL, OLR1, PAK1, PAK2, PIK3CA, PIK3CB, PIK3R1, PIK3R2, PLAU, PLCG1, PLCG2, PLD1, PML, PTAFR, PTK2B, PTPN6, PTPRB, PTPRJ, PYGB, RAB14, RAB37, RAB44, RAC1, RAP1A, RAP2B, RARA, RARG, RBX1, RELA, RING1, RIPK1, RNF2, RPS27A, SAA1, SHC1, SKP1, SKP2, SLC2A3, SLC9A1, SLCO4C1, SMURF2, SNAP23, SNAP25, SP1, SP100, SRC, STAT1, STAT3, STAT4, STAT5A, STAT6, STOM, SYK, TARM1, TCF3, TEK, TLR4, TMC6, TMEM63A, TNF, TNFRSF1B, TNRC6A, TOM1, TP53, TP73, TRAF2, TRAF6, TRIM21, TRIM25, TRPM2, TSC2, TSPAN14, TYK2, UBA52, UBB, UBC, UBE2C, UBE2D1, UBE2E1, UBR4, VAMP8, VAV1, VAV2, VCAM1, VHL, WWP1, YES1, YWHAZ

Column: jjac033_suppl_supplementary_table_s6.xlsx-replication_ratios-Immunity-focused_differential_ratio_analysis
Caption: pattern recognition pathways and specifically highlight the TLR4-MYD88-RELA[p65]-NfkB axis. Within the 304 implicated genes [**Supplementary Table 6**]  Click here for additional data file
Genes (235): ABL2, ACTG1, ACTR1A, ACTR3, ADGRE5, AHCYL1, AKT3, ANAPC4, ANO6, APAF1, ARHGAP9, ARPC1B, ASB8, ATG5, ATOX1, ATP11A, ATP6AP2, ATP6V0B, ATP6V0D1, ATP6V1G1, BCL10, BCL2L11, BRI3, BRK1, BTN2A1, BTN3A1, CAB39, CAPZA1, CASP2, CASP9, CBLB, CD47, CDA, CDC26, CDC34, CDC50A, CFL1, CGAS, CMTM6, CNN2, CNPY3, CREB1, CREBBP, CSF2RA, CTNNB1, CTSB, CTSD, DCTN2, DCTN3, DCTN6, DDOST, DIAPH1, DNAJC3, DNAJC5, DNM2, DOCK2, DOK3, DPP7, DUSP3, EIF4E2, ERP44, EVL, FADD, FAF2, FBXL3, FBXL5, FBXO22, FBXO31, FBXW7, FSCN1, GBP6, GCA, GMFG, GNS, HCK, HERC3, HERC4, HMGB1, HNRNPA2B1, HSPA5, HVCN1, ICAM3, IL17RA, INPP5D, IQGAP2, IST1, JAK1, JUNB, KCMF1, KIF3B, KIF5B, KLHL11, KLHL9, KPNA3, KRAS, LAMTOR1, LAMTOR3, LCP2, LIMK1, LRRFIP1, LTN1, MAP2K1, MAP3K3, MAPK1, MAPK14, MAPK3, MCL1, MEX3C, MRE11, MYD88, MYH9, NCSTN, NDC1, NFKB1, NFKB2, NKIRAS1, NPEPPS, NUP133, NUP153, NUP188, NUP98, OSTF1, PAK2, PDE12, PDPK1, PDXK, PELI1, PGAM1, PIAS1, PIK3CD, PILRA, PIN1, PJA2, PLD3, PRKCB, PSMA7, PSMB1, PSMB3, PSMB4, PSMB7, PSMD1, PSMD6, PSMD9, PSME1, PSME4, PTK2B, PTPN1, PTPN6, PTPRJ, QPCT, RAB14, RAB5C, RAB7A, RAC1, RAC2, RAP1A, RAP1B, RAP1GAP2, RAP2B, RASGRP1, RASGRP4, RBBP6, RELB, RICTOR, RLIM, RNASEL, RNF126, RNF135, RNF19A, RNF19B, ROCK1, RPS6KA5, SEC13, SEC22B, SEC61B, SEC61G, SERPINB1, SH3KBP1, SIGIRR, SIGLEC10, SIGLEC11, SIGLEC9, SIPA1, SIRPA, SLAMF6, SMURF2, SNAP23, SNAP29, SQSTM1, STAT3, STAT5B, STIM1, STXBP2, SYK, TALDO1, TANK, TAX1BP1, TBK1, TIMP1, TIMP2, TMEM179B, TOLLIP, TPR, TRAPPC1, TREX1, TRIM39, TRIM41, TRIM8, TRPM2, TUBA1A, TXN, TYROBP, UBA3, UBA52, UBA7, UBE2B, UBE2D3, UBE2G1, UBE2J1, UBE2J2, UBE2K, UBE2M, UBE2R2, UBE2V2, UBE3C, UBR1, UBR2, UBR4, UFL1, VAV1, VAV3, VRK3, WIPF1, XRCC5, ZNRF1

Column: jjac033_suppl_supplementary_table_s6.xlsx-replication_ratios-Unnamed_2
Caption: pattern recognition pathways and specifically highlight the TLR4-MYD88-RELA[p65]-NfkB axis. Within the 304 implicated genes [**Supplementary Table 6**]  Click here for additional data file
Genes (262): ABI1, ABL2, ACTB, ACTG1, ACTR1A, ACTR2, ACTR3, ADAM10, ADAM8, AHCYL1, AKT3, ALAD, ALDH3B1, AMPD3, ANAPC4, AP1M1, AP2M1, AREL1, ARHGAP9, ARIH2, ARMC8, ARPC4, ATOX1, ATP6AP2, ATP6V0A1, ATP6V0E1, BCL10, BCL2, BCL2L11, BRK1, BTN2A1, BTN3A1, C6orf120, CAB39, CANT1, CAPZB, CASP9, CBL, CD300A, CD47, CD58, CDA, CDC34, CDC42, CDK13, CENPE, CFL1, CMTM6, CNPY3, COPB1, CPPED1, CREB1, CREBBP, CRKL, CSF2RA, CSF2RB, CSK, CSNK2B, CTNNB1, CTSB, CTSD, CTSZ, CUL3, CYBA, CYFIP2, DCTN2, DDOST, DIAPH1, DNAJC13, DNASE1L1, DNM2, DOCK2, DOK3, DPP7, DUSP3, DYNLL1, EEF2, EIF4G2, EIF4G3, ERP44, FBXL5, FKBP1A, FPR1, FSCN1, FTH1, FTL, GALNS, GDI2, GLIPR1, GM2A, GMFG, GNS, GPI, GRB2, HCK, HERC3, HEXB, HIF1A, HMGB1, HNRNPF, HSP90AA1, HSPA5, HSPA9, ICAM1, ICAM3, IFNGR1, IL10RA, IL13RA1, IL17RA, IL18, IL1RAP, IL2RG, INPP5D, INPPL1, IQGAP1, IQGAP2, IST1, ITPR2, JAK1, JAK3, JUNB, KCMF1, KIF3B, KIF5B, KLHL11, KLHL20, KLHL9, KPNA3, KPNB1, LAMP2, LAMTOR1, LCP1, LIMK1, LRRFIP1, LTN1, MAP2K1, MAPK1, MCL1, MEX3C, MNDA, MRE11, MYH9, MYO5A, NEU1, NFKB1, NFKB2, NKIRAS1, NUP153, NUP214, NUP50, PAK1, PAK2, PDE12, PDPK1, PDXK, PELI1, PGAM1, PGM1, PIK3CD, PILRA, PIN1, PLCG2, PLD3, POU2F1, PPP3CA, PPP3CB, PPP3R1, PRCP, PRKCB, PSEN1, PSMA7, PSMB10, PSMB3, PSMB4, PSMD1, PSMD13, PSMD6, PSMD9, PSME1, PTGS2, PTPN1, PTPN11, PTPN12, QPCT, RAB14, RAB4B, RAB5B, RAB7A, RAC1, RAC2, RAF1, RAP1A, RAP1B, RAP2B, RASGRP1, RBBP6, REL, RHOA, RIPK1, RNASEL, RNF6, ROCK1, RPS6KA1, RPS6KA3, RPS6KA5, SEC22B, SEC61B, SELL, SIPA1, SIRPA, SMAD3, SMURF2, SNAP23, SNAP29, SQSTM1, STAT5B, STAT6, STIM1, STXBP2, SUMO1, TALDO1, TANK, TAX1BP1, TBK1, TGFB1, TIMP1, TIMP2, TKFC, TNFRSF1A, TNFRSF9, TNFSF8, TOM1, TPP2, TPR, TRIM39, TRIM8, TRPM2, TXN, TYK2, UBA3, UBA52, UBA7, UBE2B, UBE2K, UBE2Q1, UBE2V2, UBE2Z, UBR4, VAPA, VAV1, VAV3, VCP, VHL, VIM, VPS35L, VRK3, WAS, WIPF1, XRCC6, ZEB1, ZNRF1, ZNRF2

Column: jjac033_suppl_supplementary_table_s6.xlsx-replication_mediators-Unnamed_1
Caption: pattern recognition pathways and specifically highlight the TLR4-MYD88-RELA[p65]-NfkB axis. Within the 304 implicated genes [**Supplementary Table 6**]  Click here for additional data file
Genes (439): A1BG, ACTA1, ACTR10, ACTR2, ACTR3, ADAM10, ADAM8, AKAP9, AKT1, AKT1S1, ANAPC1, ANAPC10, ANAPC11, ANAPC2, ANAPC4, ANAPC5, ANAPC7, ANO6, AP1M1, AP2A1, AP2M1, AP3B1, APOB, APP, ARF1, ARG1, ARIH1, ARPC1A, ARPC2, ARPC3, ARPC4, ARPC5, ARRB1, ARRB2, ARSA, ATG7, ATP11A, ATP6AP2, ATP6V0C, ATP6V1B2, ATP6V1D, ATP8A1, ATP8B4, AURKA, AURKB, BCAR1, BCL2, BIN1, BIRC5, BPI, BTK, BTRC, BUB1B, BUB3, C3, C3AR1, CASC3, CASP3, CAV1, CBL, CCNA2, CCNB1, CD177, CD209, CD33, CD36, CD3G, CD47, CD53, CD59, CD93, CDC16, CDC20, CDC23, CDC26, CDC27, CDC34, CDC42, CDC50A, CDC5L, CDCA8, CDH1, CDH2, CDK1, CEACAM1, CEACAM8, CENPS, CHRNB4, CISH, CKAP4, CLEC12A, CLEC4D, CLEC5A, CMTM6, COPB1, COPS2, COPS5, CRK, CRKL, CTNNA1, CTNNB1, CTNND1, CTSA, CTSZ, CTTN, CUL1, CUL2, CUL3, CXCL1, CYBA, CYBB, CYFIP1, DNAJC3, DNAJC5, DNM1, DNM2, DVL2, DYNC1H1, DYNLL1, EGF, EGFR, EIF2AK2, EIF4E, ELANE, ELOB, ELOC, EP300, EPN1, EPO, EPOR, EPS15, ESPL1, FBXL7, FBXW11, FCAR, FCER1G, FES, FGB, FGG, FN1, FNBP1L, FPR2, FRK, FTL, FUCA2, FYN, FZD4, FZR1, GAA, GAB1, GDI1, GDI2, GGH, GLA, GLB1, GNS, GPR84, GRB2, HERC5, HGF, HGS, HGSNAT, HLA-DPA1, HLA-DPB1, HLA-DQA1, HLA-DQA2, HLA-DQB1, HLA-DQB2, HLA-DRA, HLA-DRB1, HLA-DRB5, HRAS, HSP90AA1, HSPA1A, HSPA8, IKBKB, IL10, IL12B, IL12RB1, IL13, IL15, IL1B, IL4, IL6, IL7R, INCENP, IRF9, ITGA2B, ITGAL, ITGAM, ITGAV, ITGB2, ITGB3, ITGB3BP, ITSN1, ITSN2, JAK2, JUP, KCNAB2, KDR, KEAP1, KIF5A, KIF5B, KLC1, KLC2, KLC3, KLC4, KPNB1, KRAS, KTN1, LAIR1, LAMP1, LAMTOR1, LAMTOR2, LAMTOR3, LCK, LYN, LYZ, MAD2L1, MAGOH, MAGOHB, MAP2K1, MAP2K2, MAP2K3, MAP2K4, MAP2K6, MAP3K1, MAP3K5, MAPK1, MAPK11, MAPK14, MAPK3, MAPK8, MAPK9, MCEMP1, MDM2, MED1, MEF2A, MEF2C, MEF2D, MMP25, MTG1, MTOR, NCBP1, NCBP2, NCF1, NCK1, NCK2, NCOA2, NCSTN, NEDD8, NEK2, NFATC1, NFATC2, NFKB1, NFKBIA, NGF, NOS3, NRAS, NTRK1, OCRL, OLR1, ORM2, PAK1, PAK2, PAK3, PARD6A, PDGFB, PDGFRB, PICALM, PIK3C2A, PIK3CA, PIK3CB, PIK3CD, PIK3R1, PIK3R2, PIK3R3, PLAU, PLCG1, PLD1, PLK1, PML, PPBP, PPP2CA, PPP2CB, PPP2R1A, PPP2R1B, PPP2R5A, PPP2R5B, PPP2R5C, PPP2R5D, PPP2R5E, PRDX6, PRKACA, PRKCA, PRKCD, PRKCE, PRKCZ, PRKN, PSEN1, PSMA3, PSMD1, PTK2, PTK2B, PTPN1, PTPN11, PTPN6, PTPRB, PTPRJ, PXN, RAB14, RAB1A, RAB1B, RAB27A, RAB37, RAB3D, RAB44, RAB4A, RAB5A, RAB5B, RAB5C, RAB7A, RAC1, RACGAP1, RACK1, RAF1, RALA, RAP1A, RAP1B, RAP2B, RBM8A, RBX1, RELA, RETN, RHOA, RIGI, RIPK1, RNPS1, RPS27A, RPS6KB1, SH3GL1, SH3GL2, SH3GL3, SH3KBP1, SHC1, SKP1, SKP2, SLC27A2, SLC2A3, SLC9A1, SLCO4C1, SMAD7, SMPD1, SMURF1, SMURF2, SNAP23, SNAP25, SNAP29, SOCS1, SOCS2, SOCS3, SOCS5, SOCS6, SOD1, SOS2, SPTBN2, SRC, STAM, STAM2, STAT1, STAT3, STAT4, STAT6, STOM, SUMO1, SUMO2, SUMO3, SURF4, SYK, SYNJ1, SYNJ2, TARM1, TF, TGFB1, TGFB3, TGFBR1, TGFBR2, TGOLN2, THBS1, TMC6, TMEM63A, TNF, TNFRSF1A, TNFRSF1B, TNKS, TOLLIP, TOM1, TP53, TRADD, TRAF2, TRAF6, TRIM24, TRIM25, TRIP10, TRPM2, TSC2, TSPAN14, TXNDC5, TXNRD1, TYK2, UBA3, UBA52, UBB, UBC, UBE2C, UBE2D1, UBE2D2, UBE2E1, UBE2I, UBE2L6, UBE2M, UBE2N, UBE2V1, UBR4, UPF3B, VAMP2, VAMP4, VAMP7, VAMP8, VAV1, VAV2, VCL, VHL, VWF, WASL, WNT5A, WWP1, YES1, YWHAB

Column: jjac033_suppl_supplementary_table_s12.xlsx-IBD-Unnamed_4
Caption: ratio with the second-best discriminatory power was ANPEP/SEC61A2. The top quotients are listed in **Supplementary Table 12**  Click here for additional data file
Genes (127): ABCD2, ACVR2B, AGTRAP, ANPEP, ANXA3, ARHGAP23, AVEN, BCOR, BRWD1, C19orf38, C3AR1, CACNA1E, CACNB4, CARD11, CD177, CDH2, CEACAM19, CEP120, CEP131, CEP85L, CR1, CTPS2, CTSA, CTSD, CYSTM1, DACH1, DDIAS, DDX59, DLC1, DNASE1L1, DNMBP, DORIP1, DRAM1, DTHD1, EDEM2, ENTPD7, FCGR1A, FSTL4, GADD45G, GBA1, GCA, GLA, GPR162, GRAMD1C, GSR, H2BC12, HACL1, HK3, HPSE, HYAL2, IDH1, IL27, KIAA1328, KIZ, KREMEN1, LAMTOR1, LEPROT, LTA4H, MAP3K14, MAP3K15, MAPK14, MARCO, MCEMP1, MILR1, MLKL, MMP8, NAIP, NCF4, NEMP2, NEU1, NR4A1, NSD3, NUP214, OPLAH, OR52W1, PDCD4, PECR, PET117, PGS1, PLP2, PLSCR1, POMP, PPP1R3D, PTCD2, PUM3, QPCT, REPS1, RIC8B, RPA1, RSBN1, SCARF1, SDHC, SIGLEC14, SIGLEC5, SIRPD, SLC1A3, SLC25A44, SLC26A6, SLC26A8, SLC2A3, SMIM3, SPRY2, SRSF5, STAB1, STX10, TDRD3, TLR5, TMEM106B, TMEM183A, TMT1A, TPST2, TSHZ1, TSPEAR, TSPO, TTC12, UBE2F, UBE2J1, UPB1, UQCC1, USP53, VILL, VPS9D1, VWA8, WBP11, XPA, ZIK1, ZNF584

Column: jjac033_suppl_supplementary_table_s12.xlsx-IBD-Unnamed_5
Caption: ratio with the second-best discriminatory power was ANPEP/SEC61A2. The top quotients are listed in **Supplementary Table 12**  Click here for additional data file
Genes (123): ABCD2, AGTRAP, ANPEP, ANXA3, ARHGAP23, AVEN, BCOR, BICDL1, BRWD1, C19orf38, C3AR1, CACNA1E, CACNB4, CARD11, CD177, CDH2, CEACAM19, CEP120, CEP131, CEP85L, CTPS2, CTSD, CYSTM1, DACH1, DDIAS, DDX59, DLC1, DNASE1L1, DNMBP, DORIP1, DRAM1, DTHD1, EDEM2, ENTPD7, FCGR1A, FSTL4, GADD45G, GBA1, GCA, GGTLC2, GPR162, GRAMD1C, H2BC12, HACL1, HK3, HPSE, HYAL2, IDH1, IL27, KIAA1328, KIZ, KREMEN1, LAMTOR1, LEPROT, LTA4H, MAP3K14, MAP3K15, MAPK14, MARCO, MCEMP1, MILR1, MLKL, MMP8, MORC4, NAIP, NDRG2, NEMP2, NR4A1, NSD3, NUP214, OPLAH, OR52W1, P2RY10, PDCD4, PECR, PET117, PGS1, PLP2, PLSCR1, POMP, PPP1R3D, PTCD2, PUM3, QPCT, REPS1, RIC8B, RPA1, RSBN1, SCARF1, SDHC, SIGLEC14, SIGLEC5, SIRPD, SLC1A3, SLC25A44, SLC26A6, SLC26A8, SLC2A3, SMIM3, SPRY2, SRSF5, STAB1, STX10, TDRD3, TLR5, TMEM106B, TMEM183A, TMT1A, TPST2, TSHZ1, TSPEAR, TTC12, TTC39B, UBE2F, UBE2J1, UPB1, UQCC1, USP53, VILL, VPS9D1, VWA8, WBP11, ZNF584

Column: jjac033_suppl_supplementary_table_s12.xlsx-CD-Gene_1
Caption: ratio with the second-best discriminatory power was ANPEP/SEC61A2. The top quotients are listed in **Supplementary Table 12**  Click here for additional data file
Genes (128): ABCB6, ABCD2, ABCG2, ACER3, AGFG2, ALG14, ALKBH8, ANKRD18A, ARHGAP23, ARHGAP35, ASB8, AVEN, CACNA1E, CARD11, CBR4, CD8B, CDC14A, CEL, CEP78, CEP85L, CFAP298, CLEC9A, CR1, CREB3L4, CROT, CSE1L, CTPS2, DCDC1, DENND1A, DORIP1, ELOVL7, EMP1, FAF1, FBXO31, FCGR1A, GCSAML, GLS, GPR162, GPR19, GRIN2D, GSR, H3C10, HACD2, HACL1, HDHD2, HEBP1, HELLS, HPCAL4, HYPK, IFFO2, IL27, INPP4B, JAM3, KCNE5, KIFBP, KLF12, KLHL34, KLHL7, KREMEN1, LRIG1, MAP4K1, MEF2A, MET, METAP1, MGAM2, MILR1, MORC4, MTREX, NCALD, NEMP2, NHLRC1, NR3C2, NUCKS1, OLFM1, OR52W1, P2RY10, PDXDC1, PET117, PICALM, PIGU, PLD4, POMGNT1, PPP5C, PSRC1, PSTPIP2, PTCD2, PUM3, PWP1, RGPD5, RPA1, RPAP2, SCARF1, SDHC, SGPP2, SHISAL2A, SLC25A37, SLC26A6, SLC2A4RG, SLC68A1, SMYD5, SRXN1, SSBP1, STK39, STX10, SUPT16H, SYTL4, TAFA2, TDRD3, TESMIN, TLR5, TMEM106B, TMEM183A, TMEM91, TOX, TSHZ1, TSPEAR, TSPYL5, TTC39B, TVP23C, VILL, XPA, ZDHHC11, ZIK1, ZMYND11, ZNF420, ZNF432, ZNF584, ZNF671

Column: jjac033_suppl_supplementary_table_s12.xlsx-CD-Gene_2
Caption: ratio with the second-best discriminatory power was ANPEP/SEC61A2. The top quotients are listed in **Supplementary Table 12**  Click here for additional data file
Genes (118): ABCB6, ABCD2, ABCG2, ACER3, AGFG2, ALG14, ALKBH8, ANKRD18A, ARHGAP23, ARHGAP35, ASB8, AVEN, CACNA1E, CARD11, CBR4, CD8B, CDC14A, CEL, CEP78, CEP85L, CFAP298, CLEC9A, CREB3L4, CROT, CSE1L, CTPS2, DCDC1, DENND1A, DORIP1, ELOVL7, EMP1, FAF1, FBXO31, GCSAML, GLS, GPR162, GPR19, H3C10, HACD2, HACL1, HDHD2, HEBP1, HELLS, HPCAL4, HYPK, IFFO2, IL27, JAM3, KCNE5, KIFBP, KLF12, KLHL34, KLHL7, KREMEN1, LRIG1, MAP4K1, MEF2A, METAP1, MGAM2, MILR1, MORC4, MTREX, NCALD, NEMP2, NHLRC1, NR3C2, NUCKS1, OLFM1, P2RY10, PDXDC1, PET117, PICALM, PIGU, PLD4, POMGNT1, PPP5C, PSRC1, PSTPIP2, PTCD2, PUM3, PWP1, RGPD5, RPA1, RPAP2, SCARF1, SDHC, SGPP2, SHISAL2A, SLC25A37, SLC26A6, SLC2A4RG, SLC68A1, SMYD5, SRXN1, SSBP1, STK39, STX10, SUPT16H, SYTL4, TAFA2, TESMIN, TLR5, TMEM106B, TMEM183A, TMEM91, TOX, TSHZ1, TSPEAR, TSPYL5, TTC39B, TVP23C, VILL, ZDHHC11, ZMYND11, ZNF420, ZNF432, ZNF584, ZNF671

Column: jjac033_suppl_supplementary_table_s12.xlsx-UC-Gene_1
Caption: ratio with the second-best discriminatory power was ANPEP/SEC61A2. The top quotients are listed in **Supplementary Table 12**  Click here for additional data file
Genes (127): ADGRE1, AGAP4, AGAP5, ANPEP, APMAP, ARG1, ARHGEF17, ARL6IP6, ATP11B, ATP9A, BANP, BIK, BTN2A2, CACNB4, CARD6, CD177, CD300LF, CDH2, CDKAL1, CEACAM1, CEBPE, CFL1, CIRBP, CKAP4, CLEC5A, CR1, CSGALNACT2, CYSTM1, DACH1, DDIAS, DNASE1L1, DYNC2I1, ENTPD7, EPAS1, EXOSC4, FBXL5, FOXN2, FSTL4, GADD45A, GALNT14, GAPDH, GBA1, GCA, GCLM, GGT1, GGTLC2, GPAT3, GPR84, GRAMD1A, GRAMD1C, HK2, HK3, HSPA1A, IDH1, IL18RAP, KIZ, LDHA, LTA4H, MANSC1, MAP2K6, MAPK14, MCEMP1, MCMBP, METTL9, MFAP3, MMP8, MMP9, MYBPH, NAIP, NECAB1, NEU1, NUP214, OAT, OPLAH, OSM, PDE4B, PECR, PFKFB3, PGD, PIGB, PLCH2, PLIN2, PLP2, POR, PPP1R3D, PPP4R2, PSMB6, PSPC1, PXK, RAB32, RABAC1, RETN, RNASE2, RPS6KA5, RSBN1, SAMSN1, SDHC, SEC24A, SEC61A2, SERPINB1, SIGLEC5, SIRPD, SLC1A3, SLC25A40, SLC26A6, SLC26A8, SLC2A3, SLC38A2, SLC9D1, SLCO4C1, SNX1, SRRM2, ST3GAL4, TGFB3, TNPO3, TP53I11, TPST2, TRMO, TSPEAR, TSPO, TTC7B, UEVLD, UFD1, UGCG, UPB1, WSB1, ZNF136

Column: jjac033_suppl_supplementary_table_s12.xlsx-UC-Gene_2
Caption: ratio with the second-best discriminatory power was ANPEP/SEC61A2. The top quotients are listed in **Supplementary Table 12**  Click here for additional data file
Genes (113): ADGRE1, AGAP4, ANPEP, APMAP, ARHGEF17, ARL6IP6, ATP11B, ATP9A, BANP, BIK, BTN2A2, CACNB4, CARD6, CD177, CD300LF, CDH2, CDKAL1, CEACAM1, CEBPE, CFL1, CIRBP, CKAP4, CLEC5A, CSGALNACT2, CYSTM1, DACH1, DDIAS, DYNC2I1, ENTPD7, EPAS1, EXOSC4, FBXL5, FOXN2, FSTL4, GADD45A, GALNT14, GAPDH, GCA, GGT1, GGTLC2, GPAT3, GRAMD1A, GRAMD1C, HK3, HSPA1A, IDH1, IL18RAP, KIZ, LDHA, MANSC1, MAP2K6, MAPK14, MCEMP1, MCMBP, METTL9, MFAP3, MMP8, MMP9, MORN1, MYBPH, NAIP, NECAB1, NUP214, OPLAH, OSM, PDE4B, PECR, PFKFB3, PGD, PIGB, PLCH2, PLIN2, PLP2, PLSCR1, PPP1R3D, PPP4R2, PSMB6, PXK, RAB32, RABAC1, RETN, RNASE2, RPS6KA5, RSBN1, SAMSN1, SDHC, SEC24A, SEC61A2, SERPINB1, SIGLEC5, SIRPD, SLC1A3, SLC25A40, SLC26A6, SLC2A3, SLC38A2, SLC9D1, SLCO4C1, SNX1, SRRM2, ST3GAL4, TGFB3, TNPO3, TP53BP1, TP53I11, TPST2, TRMO, TSPEAR, UFD1, UGCG, UPB1, WSB1, ZNF136

Column: jjac033_suppl_supplementary_file_s2.docx-2-IBD
Caption: IBD and UC but not in CD cases [AUC 0.80–0.83 and in CD 0.41; **Supplementary File 2**]  Click here for additional data file
Genes (9): AGAP4, CBR4, DORIP1, DPYD, EDEM2, GNAO1, HELLS, HLTF, NHSL3

Column: jjac033_suppl_supplementary_file_s2.docx-2-CD
Caption: IBD and UC but not in CD cases [AUC 0.80–0.83 and in CD 0.41; **Supplementary File 2**]  Click here for additional data file
Genes (10): ARRDC2, CX3CR1, FOLR3, FZD6, GLA, MANBA, MANBAL, OR52W1, PWP1, TMEM91

Column: jjac033_suppl_supplementary_file_s2.docx-2-UC
Caption: IBD and UC but not in CD cases [AUC 0.80–0.83 and in CD 0.41; **Supplementary File 2**]  Click here for additional data file
Genes (9): ACVR2A, ADCY1, BNIPL, CCNL2, CSNK2A1, MPZL2, MYL12B, UBE2C, VPS33A

Column: jjac033_suppl_supplementary_table_s7.xlsx-IBD_vs_control_-_D-gene; jjac033_suppl_supplementary_table_s7.xlsx-CD_vs_control_-_D-gene; jjac033_suppl_supplementary_table_s7.xlsx-UC_vs_control_-_D-gene; jjac033_suppl_supplementary_table_s7.xlsx-CD_vs_UC_-_D-gene
Caption: Click here for additional data file
Genes (302): AHR, ARHGEF12, ARID3A, ARID5A, ARID5B, ARNT, ATF1, ATF2, ATF3, ATF4, ATF6, ATF7, BACH1, BACH2, BATF3, BBX, BHLHA15, BHLHE22, BHLHE40, BHLHE41, BMAL1, BPTF, BRCA1, CBX5, CCDC6, CDC5L, CEBPA, CEBPB, CEBPD, CEBPE, CEBPG, CENPB, CLOCK, CREB1, CREB3, CREB3L2, CRX, CTCF, CUX1, DBP, DLX2, DMBX1, DMRTC2, DUXA, E2F1, E2F2, E2F3, E2F4, E4F1, EBF1, EGR1, EGR2, EGR3, ELF1, ELF2, ELF4, ELK1, ELK3, ELK4, EOMES, EP300, ERF, ESR1, ESRRA, ETS2, ETV3, ETV6, ETV7, EWSR1, FEV, FLI1, FOXC1, FOXC2, FOXD1, FOXD2, FOXD3, FOXJ2, FOXJ3, FOXK1, FOXL1, FOXM1, FOXO1, FOXO3, FOXO4, FOXP1, FOXP3, GABPA, GATA1, GATA2, GATA3, GCM1, GFI1, GFI1B, GLIS2, GMEB1, GMEB2, GRHL1, GTF2I, GZF1, HBP1, HERPUD1, HIC2, HIF1A, HINFP, HLF, HLTF, HLX, HMBOX1, HMGA1, HOMEZ, HOXA1, HOXB4, HSF1, HSF2, HSF4, IKZF1, IKZF2, IKZF3, INSM1, IRF1, IRF2, IRF3, IRF4, IRF5, IRF6, IRF7, IRF8, IRF9, IRX2, ISL2, ITGB2, JDP2, KLF12, KLF13, KLF14, KLF16, KLF4, KLF7, LEF1, LMO2, LMX1B, MAF, MAFB, MAFF, MAFG, MAFK, MAX, MEF2A, MEF2B, MEF2D, MEIS1, MEOX1, MGA, MLX, MNT, MTF1, MYBL1, MYBL2, MYC, MYEF2, MYOD1, MZF1, NANOG, NFAT5, NFATC1, NFE2, NFE2L1, NFE2L2, NFIA, NFIC, NFKB1, NFKB2, NFYA, NKX2-2, NR2C2, NR2F6, NR3C1, NR3C2, NR4A2, NR6A1, NRF1, OLIG1, OLIG2, PATZ1, PAX5, PBX1, PKNOX1, PLAG1, PLAGL1, POU2F1, POU2F2, POU2F3, POU3F2, POU5F1, POU5F1B, POU6F1, PPARA, PRDM1, PRDM4, PTEN, RARA, RARG, RBPJ, REL, RELA, REST, RFX1, RFX2, RFX3, RFX5, RFX7, RREB1, RUNX1, RUNX2, RUNX3, RXRA, RXRB, SIX4, SMAD3, SMAD4, SOX1, SOX11, SOX12, SOX13, SOX14, SOX2, SOX21, SOX4, SOX7, SP1, SP100, SP3, SP4, SPI1, SPIB, SPIC, SPZ1, SREBF1, SREBF2, SRF, STAT1, STAT3, STAT5A, STAT6, TAL1, TBP, TBX19, TBX21, TCF12, TCF3, TCF4, TCF7, TCF7L2, TEAD3, TEAD4, TEF, TFAP2E, TFAP4, TFCP2, TFCP2L1, TFE3, TFEB, TFEC, TGIF2, THRA, TOPORS, TP53, USF1, VDR, VENTX, XBP1, YY1, YY2, ZBED1, ZBTB14, ZBTB16, ZBTB18, ZBTB33, ZBTB49, ZBTB6, ZBTB7A, ZEB1, ZFX, ZKSCAN3, ZNF143, ZNF232, ZNF281, ZNF282, ZNF35, ZNF350, ZNF384, ZNF410, ZNF524, ZNF589, ZNF652, ZNF713, ZNF740, ZNF75A, ZNF784, ZNF8, ZSCAN16, ZSCAN26
